Paper: PMC13662560
Gene lists read by software from the paper's tables and supplementary files (Rummagene). Names were converted to human gene symbols, whatever the organism studied; row order is not kept.

Column: v1.xml-TABLE_2-Targets
Genes (7): GLUD1, SIAH1, RNF41, TLR2, ATG4A, SOX9, E2F3
